Source: Rummagene, which extracts columns of genes from supplementary tables. Genes are given as human symbols even where the study used another organism, and not in the table's order.

Genes (1610): AASDHPPT ABAT ABCA7 ABCB10 ABCC1 ABCC4 ABHD17B ABHD3 ABI1 ABI3 ACAD10 ACADVL ACBD5 ACCS ACER3 ACKR3 ACLY ACP1 ACSL3 ACSS1 ACTG1 ACTR10 ACTR2 ADA2 ADAM10 ADAP1 ADARB1 ADCK1 ADCY6 ADHFE1 ADSS2 AFAP1L2 AFF1 AFF4 AGGF1 AGPAT5 AGPS AHCTF1 AHNAK AKAP11 AKAP17A AKIRIN1 AKIRIN2 AKR1D1 AKT1 AKT1S1 AKTIP ALAD ALDH16A1 ALG13 AMACR AMDHD2 AMT ANAPC10 ANAPC13 ANAPC2 ANAPC7 ANKFY1 ANKLE2 ANKMY1 ANKMY2 ANKRA2 ANKRD12 ANKRD17 ANKRD37 ANKZF1 ANO6 ANTKMT ANXA11 ANXA2 ANXA7 AP1G1 AP1G2 AP1S2 AP2A2 AP3S1 APBB3 APIP APOBEC3D APOL1 APP APPBP2 ARF4 ARFGAP1 ARFGEF1 ARHGAP27 ARHGAP4 ARHGAP45 ARHGEF3 ARID1A ARID2 ARID4A ARID4B ARID5B ARIH1 ARIH2 ARL17A ARL5A ARL6IP6 ARMC6 ARMCX3 ARMS2 ARRB1 ARRDC5 ASAP2 ASMTL ASNSD1 ASPSCR1 ATAD1 ATAD2 ATF2 ATG3 ATG4C ATL2 ATM ATOSA ATOSB ATP1B1 ATP2A2 ATP2C1 ATP5F1E ATP5IF1 ATP5MC3 ATP5ME ATP5PD ATP5PF ATP6AP2 ATP6V1D ATP6V1G1 ATP7A ATXN1L ATXN2 AUP1 AVP AZIN1 B3GALT4 B3GALT6 B3GNT2 B4GALNT4 B4GALT4 BABAM2 BAG6 BAP1 BBS10 BCAP29 BCL10 BCLAF1 BCOR BDKRB2 BECN1 BEX4 BHLHE40 BIN3 BIRC2 BLOC1S6 BMPR2 BNIP2 BPNT1 BRD10 BRIX1 BRMS1 BTBD1 BTBD6 BTF3 BTG1 BTG3 C1GALT1C1 C2CD5 CA2 CAB39 CACYBP CAMSAP1 CAPN3 CAPRIN1 CAPS CAPS2 CARD16 CASC3 CASK CASP7 CASP8 CASS4 CAVIN2 CCDC112 CCDC117 CCDC28B CCDC57 CCDC59 CCDC88B CCDC90B CCDC91 CCL8 CCM2 CCNB2 CCNC CCNT2 CCNYL1 CCR2 CCR4 CCR6 CCS CCSER2 CD163 CD226 CD244 CD2AP CD46 CD69 CDC14A CDC14B CDC42 CDC42EP3 CDC42SE2 CDCA4 CDH23 CDK10 CDK3 CDK5 CDK5RAP3 CDK7 CDK8 CDK9 CDKAL1 CDKN1B CDKN2AIP CDKN2D CDV3 CEMIP2 CENATAC CENPU CEP120 CEP135 CEP170 CEP250 CEP43 CETN2 CETN3 CFH CHCHD7 CHD6 CHFR CHKB CHM CHMP1A CHMP1B CHMP2B CHMP6 CHN2 CHST12 CHTF8 CIAO2A CILP CKAP5 CKS1B CLASP2 CLDN20 CLDN23 CLDND2 CLEC18C CLIC3 CLINT1 CLIP4 CLK1 CLOCK CLPX CLSTN1 CMAS CNBP CNIH1 CNN2 CNNM4 CNOT6 CNOT6L CNOT9 CNTNAP5 COG4 COLGALT1 COMMD10 COMMD6 COMMD8 COPS5 COQ10B COQ6 CORO7 COX17 COX19 COX6C COX7A2L COX7C CPEB4 CPNE3 CPSF1 CPT1B CREB3 CREBBP CRELD1 CRKL CRLF3 CRLS1 CROCC CRYGS CRYZL1 CSDE1 CSNK1A1 CSNK1E CSNK1G3 CSPP1 CSRP1 CSTF2T CSTF3 CTAG1A CTDSPL2 CTNS CTU2 CUL2 CUL4B CWC15 CWC27 CWF19L1 CWF19L2 CXCL5 CXCR4 CYB561D1 CYC1 CYP20A1 CYTH2 CYTH4 D2HGDH DAPK2 DBI DCAF16 DCAF5 DCAF8 DCK DCLRE1A DCTN6 DDB1 DDX46 DDX56 DDX59 DEAF1 DEF6 DEF8 DENND1C DENND2C DENND4B DERA DERPC DGAT1 DGKD DHDDS DHFR2 DHRS4 DHRS9 DHX34 DHX9 DICER1 DIDO1 DIP2A DIRAS3 DISC1 DMAC2L DMAP1 DMWD DMXL2 DNAH1 DNAJA1 DNAJA2 DNAJB12 DNAJB6 DNAJC19 DNAJC30 DNAJC4 DNAJC9 DNM2 DOCK10 DOCK11 DOCK9 DPM1 DPP7 DPP8 DPP9 DPY19L1 DPY30 DR1 DRC2 DRD2 DRG2 DUS2 DUSP11 DUSP18 DUT DYNC1LI2 DYNLL1 DYNLT2B DYNLT3 DYRK1A E2F3 E4F1 EAF2 EBAG9 ECHDC2 ECSCR ECSIT EEF1A1 EEF1B2 EGF EGFR EGLN2 EHBP1 EHMT1 EID2 EIF1 EIF4G2 ELF1 ELF2 ELMO2 ELMOD3 ELOC ELP1 EMC2 EML1 EML3 ENO2 ENO3 ENOPH1 ENOX2 ENPP4 ENSA ENY2 EPS15 ERBIN ERCC1 ERGIC1 ERH ERI3 ERICH1 ERLIN2 ETFA ETFB ETFRF1 ETV2 EVI2A EXOC1 EXOC2 EXOSC9 EYA3 F2R FAM124B FAM156B FAM177A1 FAM20B FAM3A FAM3C FASLG FASTK FASTKD1 FBH1 FBN2 FBXL6 FBXO11 FBXO28 FBXO3 FBXO33 FBXO34 FBXO4 FBXO8 FBXW11 FBXW5 FEM1A FEM1B FEZF2 FGD3 FGF18 FHIP1B FHIP2B FIBP FIGNL1 FIZ1 FKBP3 FNTA FOXJ3 FOXN2 FOXO1 FOXO3 FSCN1 FUBP1 FUZ FXR1 FXR2 FYN G3BP1 G3BP2 GABARAP GABBR1 GABPA GABPB2 GALK1 GALK2 GATAD2A GBA2 GBP4 GCDH GCH1 GCNT2 GDPD3 GEMIN6 GFM1 GFPT1 GFUS GGA3 GGH GGPS1 GHITM GIMAP7 GLB1 GLCCI1 GLE1 GLRX3 GLYCTK GMCL1 GMPPA GNB1 GNG11 GNG2 GNPDA2 GNRH1 GOLGA4 GOLGA5 GOLGA7 GOLM2 GORAB GOSR1 GPBP1 GPHRB GPRIN3 GRK2 GSDMB GSTA1 GTF2E1 GTF2F2 GTF2H5 GYPE H2AC11 H2AC6 H2AZ1 H2BC11 H3C10 H3C14 H3C7 H4C8 HAP1 HARBI1 HAX1 HBA2 HBQ1 HDAC7 HEATR5B HECTD1 HELB HEMK1 HERC3 HERC4 HIBADH HIF1A HIGD1A HIPK3 HIVEP1 HLTF HMGB2 HMGN1 HMGXB4 HNRNPA1 HNRNPA1L2 HNRNPF HNRNPH2 HNRNPK HNRNPM HNRNPR HPCAL1 HPS4 HPS5 HSF2 HSP90AA1 HSPA4 HSPE1 HSPH1 HUWE1 IARS2 IFNG IFRD2 IFT38 IGBP1 IKBKB IL11RA IL15 IL17RC IL6R ILF3 IMMP2L ING2 ING3 INO80D INPP5K INSIG2 INTS4 IP6K1 IP6K2 IPO11 IPO13 IPO7 IQCN IRF3 ISCA1 ISY1 ITFG1 ITGA4 ITGB1 ITPA ITPK1 ITPRID2 JADE1 JAK1 JAK2 JMJD1C JMJD4 JUN KAT2A KATNA1 KATNAL1 KBTBD6 KBTBD8 KCMF1 KCNAB2 KCNK6 KCNU1 KCTD2 KDELR2 KDELR3 KDM5C KDM6A KGD4 KHNYN KIAA1143 KIAA2013 KIDINS220 KIF2A KIF3B KIF5B KIFC2 KLF10 KLF12 KLF13 KLF3 KLF9 KLHDC4 KLHL17 KLHL20 KLHL22 KLHL5 KMT2C KMT2E KRT15 KRT73 KTN1 LACTB LAIR1 LAMTOR3 LAPTM4B LARP1B LARP7 LBR LCOR LEMD2 LEMD3 LEPR LIG1 LILRB1 LMBRD1 LONRF1 LPGAT1 LPP LRATD2 LRBA LRCH4 LRP1 LRRC58 LRRC8C LSG1 LSM1 LSM3 LSM5 LSM8 LTN1 LUC7L LY6G5C LYSMD4 LZIC MAEA MAGEA11 MAGEB16 MAGEE1 MAGOH MAN1B1 MAN2C1 MANBAL MAP2K1 MAP2K4 MAP3K12 MAP3K14 MAP4K3 MAPK6 MAPK8IP3 MAPK9 MAPKAPK3 MAST4 MAT2A MAT2B MATR3 MAX MBIP MC1R MCFD2 MCM4 MCRS1 MCUR1 MDFIC MED10 MED22 MED23 MED28 MED30 MED4 MED7 MEF2A MEF2D METTL17 METTL21A METTL4 METTL5 MFF MFSD6 MGAT4B MIA2 MICAL1 MIGA2 MITD1 MKNK2 MLANA MLLT10 MLST8 MMAB MMD MOB3A MOB4 MOCS2 MORC3 MORF4L2 MPDU1 MPHOSPH8 MRE11 MRFAP1L1 MRI1 MRPL13 MRPL18 MRPL27 MRPL39 MRPL42 MRPL50 MRPL51 MRPL55 MRPS17 MRPS18A MRPS18C MRPS33 MSANTD4 MSH3 MST1 MTERF1 MTERF3 MTHFD2 MTHFR MTIF2 MTIF3 MTM1 MTMR10 MTMR14 MTPAP MTRF1 MVB12A MVD MXD3 MYCBP MYLIP MYNN MYO9B MYOF MZF1 N4BP2 N4BP2L1 NAA10 NAA15 NACA NADSYN1 NAGLU NAP1L5 NAPRT NAXD NCAPG NCAPH2 NCK1 NCLN NCOA2 NCOA6 NCOR1 NDRG3 NDUFA1 NDUFAF2 NDUFB3 NDUFB5 NDUFS4 NDUFS5 NDUFS7 NDUFV1 NECAP1 NEDD1 NEK7 NEK9 NET1 NETO2 NF1 NFATC2IP NFKBID NFU1 NFYA NGDN NGRN NIPBL NISCH NLRX1 NME3 NME7 NMNAT2 NMT1 NNT NOAZFP NOL12 NOLC1 NOMO3 NOTUM NOX5 NPEPL1 NPLOC4 NPTN NR2C2 NRAS NRBP2 NSA2 NSMCE2 NSMF NSRP1 NSUN5 NT5C NTM NUDT16L1 NUDT18 NUDT21 NUDT22 NUP153 NUP37 NUSAP1 NXF1 OAT OAZ1 OCIAD1 OMA1 OPA1 OR11H6 OR13C5 OR1D4 OR4X1 ORC2 OSBPL5 OSBPL7 OTUD4 OTUD5 OXR1 OXSR1 P4HTM PABIR2 PABPC1L PABPN1 PAFAH1B1 PAG1 PAIP2 PALLD PAM PAM16 PANX1 PAQR3 PARP10 PARVB PATJ PAXIP1 PCDH9 PCED1A PCGF5 PCLAF PCM1 PCMT1 PCMTD1 PCMTD2 PCNP PCNX3 PCSK7 PCYT2 PDCD10 PDCD2 PDCD6 PDCD7 PDE3B PDE4B PDE4D PDE7A PDIK1L PDLIM5 PDPK1 PDS5B PEDS1-UBE2V1 PELI1 PEX13 PEX16 PGGHG PGGT1B PGLS PGM2 PGP PGRMC1 PHC3 PHF3 PHF5A PHKA2 PHKB PHYKPL PIDD1 PIGA PIGF PIGK PIGM PIGP PIGQ PIK3CB PIK3R4 PILRB PIM3 PIN1 PIP4P2 PKIA PKIG PLA2G4B PLAG1 PLCL2 PLCXD1 PLD3 PLEKHA3 PLEKHF2 PLEKHM2 PLEKHO2 PMEPA1 PML PMPCA PNKP PNMA1 PNRC1 PNRC2 POFUT2 POGLUT3 POLDIP3 POLG POLR2B POLR3GL POMGNT1 POMT1 PPCS PPFIA1 PPIG PPM1A PPM1B PPM1F PPM1K PPM1M PPOX PPP1R14B PPP1R3E PPP2CA PPP2CB PPP2R2D PPP2R5C PPP4R3B PPP6R3 PPWD1 PRAF2 PRDX2 PRDX3 PRDX6 PRIM2 PRKAG2 PRKAR1A PRKCB PRKCZ PRKD2 PRKRIP1 PRNP PRPF3 PRR5 PRRC2C PSD4 PSMA3 PSMA4 PSMC6 PSMD10 PSMD6 PSMG1 PSTPIP1 PTBP3 PTCD1 PTCD2 PTGDS PTGER4 PTK2 PTK2B PTP4A2 PTPN11 PTPN12 PTPN2 PTPN6 PTPN7 PTPN9 PTPRA PTPRO PTRH2 PTS PUM1 PUM2 PURG PUS10 PWWP2B PYCARD PYCR2 QTRT1 R3HCC1 RAB10 RAB11A RAB11B RAB11FIP2 RAB12 RAB21 RAB22A RAB28 RAB34 RAB37 RAB4A RAB4B RAB5A RAB9A RABGGTB RAD21 RAD51C RAE1 RAN RANBP3 RANBP6 RAP2B RASA1 RASAL3 RASSF1 RASSF5 RASSF7 RAX2 RB1 RBBP6 RBBP8 RBBP9 RBL2 RBM18 RBM6 RBPJ RCAN1 RCC1L RCN2 RDH10 RDH14 RDH5 RECQL REEP5 RELB RELCH REM2 RER1 REV3L REXO1 RFC4 RFNG RFXANK RGS18 RHBDD2 RHEB RHOT2 RHPN1 RIF1 RIN2 RIOK2 RNASEH2C RNF103 RNF145 RNF166 RNF19A RNF214 RNF38 RNF44 RNFT1 ROCK1 ROCK2 ROGDI RP2 RPA1 RPAP3 RPE RPF2 RPL17 RPL26 RPL26L1 RPL31 RPL32 RPL34 RPL35A RPL36AL RPL41 RPL6 RPRD2 RPS12 RPS17 RPS24 RPS25 RPS27L RPS6KA1 RPS6KB2 RPS7 RRAS2 RRBP1 RREB1 RRM2 RRM2B RRP15 RRS1 RSBN1 RSF1 RSL24D1 RTCA RTN3 RTN4IP1 RWDD1 RXRB RYK S100A13 SAMHD1 SAP18 SAR1B SARAF SARM1 SARNP SATB1 SAXO6 SBF1 SCAMP1 SCAP SCFD1 SCFD2 SCMH1 SCOC SDCBP SDR39U1 SEC11A SEC13 SEC22C SEC23A SEC23IP SEC61G SECISBP2L SEH1L SEL1L SELENOO SENP6 SEPTIN1 SEPTIN6 SERP1 SERTAD1 SERTAD2 SESN1 SETD2 SF1 SF3B6 SFT2D1 SFTPD SGPP1 SGSM2 SH2D1A SH3GLB2 SH3TC1 SHARPIN SHPRH SIAH1 SIM2 SIRT5 SKA2 SKI SKIC2 SKP1 SKP2 SLAIN1 SLBP SLC10A7 SLC12A9 SLC15A4 SLC16A6 SLC25A11 SLC25A14 SLC25A20 SLC25A24 SLC25A26 SLC25A28 SLC25A29 SLC25A30 SLC26A11 SLC2A14 SLC2A8 SLC30A7 SLC35H1 SLC38A6 SLC39A1 SLC39A6 SLC44A1 SLC46A3 SLC4A1AP SLC6A8 SLC71A1 SLC75A1 SLC7A4 SLC8B1 SLC9A6 SLC9A8 SLF2 SLU7 SMAD4 SMC2 SMC3 SMC4 SMIM11 SMS SNAP23 SNIP1 SNRK SNRNP27 SNRNP70 SNRPB2 SNRPC SNRPN SNTB1 SNURF SNX2 SNX20 SNX25 SNX30 SNX4 SNX8 SOAT1 SOD1 SOD2 SON SOS1 SOWAHC SOX4 SP140 SPATA2L SPC24 SPG7 SPHK2 SPN SPSB3 SPTA1 SPTBN4 SPTLC1 SRBD1 SRP54 SRP9 SRSF8 SS18 SSB SSR1 SSR2 ST6GALNAC4 STAM STARD5 STAT5B STAU2 STIMATE STK11IP STK24 STK26 STK36 STRBP STRN STRN3 STT3B STX17 STXBP3 SUGP2 SUGT1 SUMO3 SURF1 SYF2 SYNCRIP SYNE2 SYNRG SYPL1 TADA1 TAF1 TAF12 TAF1C TAF1L TAF2 TAF4 TAF7 TAGLN TAL1 TARDBP TAX1BP1 TBC1D10C TBC1D15 TBC1D3G TBC1D3I TBCA TBCD TBK1 TBL1XR1 TBX19 TCEA1 TCEAL8 TCEAL9 TCF12 TCF25 TCIRG1 TCTA TENT2 TERF2IP TEX261 TFCP2 TFEB TGDS THAP1 THOC7 THYN1 TIAL1 TIFA TIGD7 TIGIT TIPARP TLE4 TLE5 TLR7 TM2D3 TM9SF3 TMA7 TMCO1 TMED1 TMED5 TMEM126B TMEM131 TMEM14A TMEM14C TMEM156 TMEM167A TMEM170A TMEM175 TMEM191B TMEM205 TMEM209 TMEM237 TMEM43 TMEM50B TMEM59 TMEM60 TMEM62 TMEM63A TMEM69 TMEM87B TMPO TMX1 TNC TNFAIP8 TNFRSF10B TNFRSF4 TNFSF4 TNIK TNK2 TNNC2 TNRC18 TOB1 TOB2 TOMM7 TOP3A TOP3B TOPORS TOR1AIP2 TP53BP2 TP53I13 TPD52L2 TPM2 TPM3 TPRKB TPT1 TRABD TRAK1 TRAPPC12 TRIM13 TRIM33 TRIM45 TRIM50 TRIM66 TRIP6 TRMT1 TRMT11 TRPT1 TRPV2 TSC22D1 TSPAN13 TSPAN32 TSPYL1 TSSC4 TSTD1 TTC13 TTC17 TTC38 TTF1 TTF2 TTI1 TTLL3 TUBGCP6 TUG1 TULP4 TUT4 TVP23B TXN TXNRD1 TXNRD2 TYK2 U2AF2 U2SURP UBA7 UBE2D3 UBE2E1 UBE2G1 UBE2V2 UBL3 UBL5 UBQLN1 UBR1 UBXN11 UBXN2A UCHL3 UCHL5 UEVLD UFM1 UGGT1 UGP2 UNC45A UNK UPF2 UPF3B UPRT UQCR11 UQCRB UQCRH UROS USF2 USP1 USP16 USP33 USP34 USP42 USP6NL USP9X UTP14C VAMP1 VAMP4 VAMP7 VAV2 VBP1 VDAC3 VHL VNN2 VPS35 VPS41 VPS4B VPS54 VRK1 VTA1 WAC WAPL WASHC1 WASHC3 WBP1 WBP4 WDFY2 WDR12 WDR20 WDR33 WDR45B WDR47 WRN WRNIP1 XRN1 XYLT1 YIPF1 YJU2B YME1L1 YPEL1 YTHDC2 YWHAH YWHAZ ZBED4 ZBTB40 ZBTB41 ZBTB48 ZC3H7A ZCCHC14 ZCCHC9 ZCRB1 ZDHHC12 ZDHHC13 ZEB2 ZER1 ZFAND5 ZFAND6 ZFP36L2 ZFX ZFYVE19 ZFYVE21 ZFYVE27 ZGPAT ZMIZ1 ZMYM2 ZMYM5 ZMYND8 ZNF133 ZNF136 ZNF160 ZNF17 ZNF182 ZNF184 ZNF189 ZNF200 ZNF207 ZNF22 ZNF230 ZNF236 ZNF24 ZNF25 ZNF254 ZNF274 ZNF276 ZNF277 ZNF280D ZNF283 ZNF322 ZNF324 ZNF337 ZNF350 ZNF358 ZNF443 ZNF45 ZNF468 ZNF493 ZNF500 ZNF513 ZNF524 ZNF526 ZNF589 ZNF614 ZNF626 ZNF641 ZNF653 ZNF655 ZNF664 ZNF684 ZNF692 ZNF696 ZNF721 ZNF770 ZNF783 ZNF784 ZNF800 ZNF830 ZNHIT1 ZNHIT3 ZRSR2 ZSCAN21 ZSWIM4 ZUP1 ZZZ3
Column: 13104_2017_2455_MOESM5_ESM.xlsx-c3-TargetID

Genes (991): ABAT ABHD17B ABHD3 ABHD8 ABLIM3 ABRAXAS1 ACADVL ACP1 ACSL3 ACTR2 ADAM10 ADAP1 AFAP1L2 AFF1 AFF4 AGGF1 AGPS AHCTF1 AHR AIF1 AKAP11 AKAP13 AKIRIN2 AKR1D1 ALG3 ALKBH6 ALPP AMT ANKFY1 ANKMY1 ANKMY2 ANKRA2 ANKRD12 ANKRD30B ANKRD44 ANKRD49 ANKZF1 ANO6 ANTKMT AP3S1 AP4E1 AP5M1 APIP APOBEC3D ARAF ARAP2 ARB2A ARFGAP2 ARFGEF1 ARHGAP33 ARHGAP4 ARID1A ARL16 ARMCX3 ARRDC5 ASAP2 ASNSD1 ASPSCR1 ATAD2 ATG3 ATG4A ATL2 ATM ATOSA ATP11B ATP13A1 ATP2A2 ATP2C1 ATP5F1E ATP5IF1 ATP5ME ATP5MG ATP5PF ATP6V1D ATP6V1E1 ATPSCKMT ATXN2 AUP1 AZIN1 B4GALNT4 B4GALT4 BCLAF1 BCOR BCR BECN1 BIN3 BLOC1S6 BLTP3B BLZF1 BMAL1 BMP6 BNIP1 BNIP2 BRD10 BTBD3 BTBD6 BTBD7 BTF3 BTG3 C1GALT1C1 CA2 CAB39 CAPN3 CAPS CAPS2 CARD16 CASP1 CASP3 CASP7 CATSPER2 CAVIN2 CCBE1 CCDC112 CCDC117 CCDC28A CCDC59 CCDC90B CCNG2 CCNT2 CCPG1 CCR6 CD226 CD46 CD69 CDAN1 CDC14B CDH7 CDK10 CDK19 CDK5RAP3 CDK7 CDK8 CDKN1B CDKN2AIP CEMIP2 CENATAC CENPK CENPN CEP135 CEP43 CEP44 CETN3 CFAP74 CFDP1 CHD2 CHD7 CHKB CHMP1A CHMP1B CHMP2B CHMP5 CHN2 CHRNA5 CHUK CIAO2A CKLF CLDN15 CLEC1B CLIC3 CLINT1 CLK1 CMAS CNOT6 CNOT6L COG4 COG6 COLQ COMMD10 COMMD6 COMMD8 COPS5 COQ10B COX17 COX19 COX6C COX7A2L COX7C CPT1B CREB1 CREBBP CRYGS CRYL1 CRYZL1 CSDE1 CSF2RA CSF2RB CSNK1A1 CSNK1G2 CSNK1G3 CSRP1 CTSW CUL4A CWC15 CWC27 CWF19L1 CWF19L2 CXCL5 CYC1 D2HGDH DAGLB DBI DCAF5 DCLRE1A DCTN6 DDIT3 DDX46 DDX51 DEF8 DENND1C DENR DHX57 DIDO1 DIP2A DMAP1 DMC1 DNAH1 DNAJA1 DNAJB12 DNAJB6 DNAJC30 DNM2 DOCK11 DPM1 DPP9 DPY19L1 DPY30 DRC2 DUS2 DUSP11 DUSP18 DUSP19 DYNLL1 DYNLT3 DYRK1A E2F3 E4F1 EDF1 EEF1B2 EFNB1 EFR3A EID2B EIF4G2 ELF2 ELMO2 ELOC EML3 ENOPH1 ENPP4 ENY2 EPN1 ERAP2 ERCC1 ERH ERI1 ERI3 ERICH1 ERMP1 ERP44 ETFA EXO5 EXOC7 F2RL3 FAM133B FAM156B FAM177A1 FAM20B FARSB FASTKD1 FASTKD5 FBN2 FBXO3 FBXO33 FBXO34 FBXO8 FBXW2 FIBP FKBP14 FKTN FMC1 FNTA FOXJ3 FOXO1 FOXO3 FSCN1 FXR1 FYN GABPB2 GALK1 GCDH GCOM1 GGA1 GGA3 GGH GGNBP2 GGPS1 GIMAP4 GIMAP7 GJC1 GLCCI1 GLRX GMPPA GNG11 GNG7 GNG8 GNLY GOLGA4 GOLGA7 GPBP1 GPBP1L1 GPHRB GPN2 GRIPAP1 GSDMB GTF2B GTF2E1 GTF2F2 GTF2H5 H2AC11 H2AC6 H2AZ1 H2BC11 H2BC21 H3C10 H3C14 H3C7 HBB HCFC1R1 HEATR5B HECTD1 HERC4 HEY1 HIGD1A HIVEP1 HM13 HMBOX1 HMGB2 HMGCR HNRNPF HNRNPH2 HNRNPU HPS4 HSD17B7 HSP90AA1 HSPE1 ICA1 IFFO1 IGF2BP3 IL10 IL15 IL17RD IL18 IL33R ING2 ING3 INO80D INSIG2 IPO11 IPO9 IQCN IRAG2 ITGB1 ITPRID2 IVNS1ABP JAK2 JMJD1C KANSL3 KAT2A KATNA1 KBTBD2 KBTBD8 KCNH6 KCNQ2 KCNU1 KIAA0408 KIAA2013 KIDINS220 KIF21A KIF2A KIF5B KIFAP3 KIFC2 KIR3DL2 KLF12 KLF13 KLF9 KLHL22 KLHL28 KLHL5 KMT2C KMT2E LACTB LAMTOR3 LARP1B LARP7 LEMD2 LEMD3 LILRB1 LMBRD1 LMNB1 LMOD3 LONRF1 LRBA LRCH4 LRP1 LRRC26 LRSAM1 LSM1 LSM3 LSM5 LSM8 LY96 LZTR1 MAGOH MAGT1 MAP1A MAP2K1 MAP2K4 MAPK6 MAPK8IP3 MAPK9 MARF1 MAST4 MATR3 MBTD1 MC1R MCUR1 MED20 MED28 MED30 MED7 MEF2A METTL21A METTL5 MFF MFSD6 MIA2 MICAL1 MIF4GD MKKS MKLN1 MLLT10 MLST8 MMD MMRN1 MOB4 MORC3 MPDU1 MRFAP1 MRFAP1L1 MRPL22 MRPL50 MRPL51 MRPS18A MRPS18C MRPS33 MSANTD4 MSH3 MSRB3 MTHFR MTIF3 MTM1 MTMR10 MTMR12 MTMR14 MTMR9 MUS81 MVD MYCBP MYOF MZF1 N4BP2 NAA10 NAA15 NAA38 NADSYN1 NAGLU NCK1 NCLN NCOA6 NDUFA1 NDUFA10 NDUFB3 NDUFS4 NDUFS5 NDUFS7 NECAP1 NEK7 NET1 NFATC2IP NFKBIB NFKBID NFXL1 NGDN NGRN NIPBL NISCH NKIRAS1 NMNAT3 NOL12 NOTCH1 NOTCH2 NPLOC4 NR3C1 NSA2 NSMCE2 NSMF NSRP1 NUB1 NUDT14 NUDT16L1 NUDT18 NUDT22 NUDT3 NUP153 NUP98 NUSAP1 NXF1 OAT OCIAD1 OGFRL1 OPA1 ORC6 OTUD4 OXR1 OXSM PAG1 PAIP2 PARP10 PARP6 PARVB PATJ PBX3 PCLAF PCMTD1 PCMTD2 PCNP PCSK6 PCSK7 PDCD10 PDCD2 PDCD7 PDE4B PDE4C PDE4D PDE7A PDS5B PELI1 PELI2 PEX16 PEX2 PFDN5 PGLS PGRMC1 PHF2 PHF20L1 PHF3 PHF5A PHKA2 PHYKPL PIGF PIGK PIK3CB PIK3R4 PILRB PLA2G4B PLEKHM2 PNKP PNMA1 PNPT1 PNRC2 POLB POLR1A POLR3A POLR3GL POMT1 PPA2 PPBP PPCS PPIG PPM1B PPM1M PPOX PPP1R14B PPP1R3E PPP2CA PPP2R5A PPP3CB PPP4R3A PPWD1 PRDX6 PRKAG2 PRKAR1A PRKCB PRKRIP1 PRMT3 PRNP PRPF3 PRRC2C PRUNE1 PSMA2 PSMA3 PSMA4 PSMC6 PSMD10 PSMD11 PSMD12 PSTPIP1 PTBP3 PTGDS PTGIR PTK2 PTP4A2 PTPN11 PTPN2 PTPRN2 PTPRO PTRH2 PTS PUDP PUM1 PUM2 PUS10 QRFPR QTRT1 RAB11A RAB11FIP2 RAB12 RAB18 RAB21 RAB22A RAB28 RAB3IP RAB4A RAB4B RAB9A RABGGTB RAD51C RAD9A RAE1 RAN RANBP3 RAP1A RASA1 RASSF7 RAX2 RBM10 RBM14 RBM18 RCAN1 RCL1 RCN2 RDH10 RDH14 RECQL REEP5 RFC4 RFESD RFNG RFXANK RGS10 RGS18 RHBDD2 RHEB RHOT2 RHOU RIDA RIOK2 RIPK3 RIT1 RNASEH2C RNF166 RNF38 RNF44 RNF7 ROCK2 RPAP3 RPL11 RPL17 RPL26 RPL26L1 RPL30 RPL31 RPL32 RPL34 RPL35A RPL41 RPL6 RPL7L1 RPRD2 RPS12 RPS17 RPS24 RPS25 RPS27 RPS27L RPS6KA4 RPS6KB2 RPUSD3 RSL24D1 RSRC1 RTL8C RWDD1 RWDD3 RWDD4 S100A8 SAP18 SARAF SARNP SCAMP1 SCOC SEC11A SEC23A SECISBP2L SEL1L SELENOO SEMA3E SEPTIN1 SERPINA1 SERTAD2 SESN1 SETD2 SF3A2 SF3B1 SF3B6 SGSM2 SH2B1 SH3BGRL2 SH3GLB2 SHCBP1 SHROOM4 SIAH1 SKA2 SLC15A4 SLC25A20 SLC25A28 SLC25A51 SLC2A8 SLC35B3 SLC35E1 SLC44A1 SLC44A4 SLC67A1 SLC8B1 SLC9A6 SLC9A9 SLC9D1 SLF2 SLMAP SLU7 SLX4 SMAD4 SMC3 SMC4 SMN1 SMS SNIP1 SNRK SNRNP27 SNRNP70 SNRPB2 SNRPC SNRPG SNTB1 SNX2 SOD1 SON SOWAHC SP140 SPATA2L SPC24 SPC25 SPHK2 SPSB3 SPTLC1 SRP14 SRP54 SRP9 SRSF8 SSB ST3GAL6 STAG1 STAM STRADA STRN3 STXBP3 SUGP1 SULF2 SUN3 SYAP1 SYF2 SYNE1 SYNE2 SYNM TAF1L TAF4 TAF7 TAGAP TAGLN TAL1 TARBP2 TARDBP TAS1R2 TATDN1 TAX1BP1 TBC1D10C TBC1D15 TBCA TBK1 TBL1XR1 TCAF1 TCEA1 TCEAL8 TCEAL9 TCF25 TCFL5 TCTA TDP1 TENT2 TERF2IP TESK1 TEX2 TFCP2 TGDS THAP1 THBS1 THOC7 THSD7B TIAL1 TIFA TIGD7 TIGIT TJP2 TLE4 TMA7 TMCO1 TMED5 TMEM145 TMEM14C TMEM163 TMEM167A TMEM17 TMEM175 TMEM59 TMEM69 TMEM97 TNC TNFAIP8 TNFRSF4 TNFRSF8 TNNC2 TNNT2 TOB1 TOMM40 TOMM5 TOMM7 TOP2B TOP3B TOR1AIP1 TP53BP2 TP53I13 TPR TPRKB TPT1 TRABD TRAK1 TRIM11 TRIM13 TRIM24 TRIM37 TRIM41 TRPT1 TRPV2 TSC22D1 TSLIG1 TSPAN17 TTC31 TTC38 TTLL3 TUT4 TVP23B TXN TXNRD1 TXNRD2 U2SURP UBA52 UBASH3B UBE2D2 UBE2D3 UBE2G1 UBL3 UBL5 UBQLN1 UBR5 UCHL5 UFM1 UGP2 UIMC1 UNK UPF2 UPF3A UPF3B UQCRB UQCRC1 UQCRH UQCRQ USP16 USP34 USP42 USP48 USP9X UST VAMP1 VAMP4 VAV3 VBP1 VPS4A VPS4B VPS52 VRK1 VTA1 WAPL WASHC3 WBP1 WBP4 WDFY2 WDR20 WDR41 WRNIP1 XPNPEP3 XRCC2 XTBD1 YIF1A YJU2B YPEL5 YRDC YTHDC2 YWHAH ZBED4 ZBTB21 ZBTB48 ZC3H7A ZCCHC14 ZCCHC17 ZDHHC12 ZDHHC13 ZDHHC4 ZFAND1 ZFAND5 ZFAND6 ZFP36 ZFP36L2 ZGPAT ZMAT3 ZMIZ1 ZMYM2 ZMYND8 ZNF14 ZNF160 ZNF17 ZNF200 ZNF236 ZNF24 ZNF25 ZNF324 ZNF337 ZNF350 ZNF394 ZNF430 ZNF443 ZNF446 ZNF45 ZNF483 ZNF493 ZNF524 ZNF526 ZNF549 ZNF577 ZNF585A ZNF589 ZNF594 ZNF613 ZNF652 ZNF674 ZNF682 ZNF69 ZNF706 ZNF770 ZNF786 ZNF845 ZNHIT3 ZRSR2
Column: 13104_2017_2455_MOESM5_ESM.xlsx-c4-TargetID

Paper: PMC5364635 (part 2 of 2)
